Paper: PMC7640483
Source: Rummagene, which extracts columns of genes from supplementary tables. Genes are given as human symbols even where the study used another organism, and not in the table's order.

Column: 40842_2020_Article_112.nxml--Gene
Caption: types of genetic mutations are implicated in the etiology of MODY [10, 47–49]. Table **2**  MODY genes, chromosomal loci, and types of causative mutationsHNF4AHNF1APDX1/IPF1HNF1BNEUROD1KLF11PAX4BLKGCKCELINSABCC8KCNJ11APPL1
Genes (13): ABCC8, APPL1, BLK, CEL, GCK, HNF1A, HNF1B, HNF4A, INS, KCNJ11, KLF11, NEUROD1, PAX4
